Paper: PMC10139107
Gene lists read by software from the paper's tables and supplementary files (Rummagene). Names were converted to human gene symbols, whatever the organism studied; row order is not kept.

Column: ijms-24-07071.nxml--CD
Caption: **Table 4**  Normal and neoplastic MC immunophenotypesCD34CD45CD133HLA-DRCD117CD203cFcεRICD25CD30CD123CD2CD63CD9CD18CD29CD33CD44CD49dCD49eCD51CD55CD59CD32CD69
Genes (19): CD2, CD33, CD34, CD44, CD55, CD59, CD63, CD69, CD9, ENPP3, IL3RA, ITGA5, ITGAV, ITGB1, ITGB2, KIT, PROM1, PTPRC, TNFRSF8
